Paper: PMC7099762
Gene lists read by software from the paper's tables and supplementary files (Rummagene). Names were converted to human gene symbols, whatever the organism studied; row order is not kept.

Column: fgene-11-00242.nxml--Gene_symbol
Caption: CDK1, UBE2C, CCNA1, CCNB1, CCNB2, MAD2L1, BIRC5, BUB1, NCAPG, and KIF4A (Figure 6B and **Table 5**)  The top 10 hub genes in the protein-protein interaction (PPI) networkCDK1UBE2CCCNA2CCNB1CCNB2MAD2L1BIRC5BUB1NCAPGKIF4A
Genes (10): BIRC5 BUB1 CCNA2 CCNB1 CCNB2 CDK1 KIF4A MAD2L1 NCAPG UBE2C
